Source: Rummagene, which extracts columns of genes from supplementary tables. Genes are given as human symbols even where the study used another organism, and not in the table's order.

Genes (10): ACTN1, AP2M1, COTL1, DCTN2, NFU1, RELA, SGMS1, SNX3, SRPX, UQCRC2
Column: pi-2025-0101.nxml-Table_2-Greater_response

Genes (10): DHCR7, GNAS, GSPT2, HMGCR, LDLR, NRSN2, PPM1B, RAPGEF3, SCD, TARBP1
Column: pi-2025-0101.nxml-Table_2-Unnamed_2

Genes (49): ACTR10, ADAM23, AEBP1, ATP1A3, ATP5F1B, ATP5MC1, ATP5MJ, ATP6V1A, CA10, CALY, CD2BP2, CHGB, COPG1, CPQ, CRYM, FABP3, FIBP, GABRG2, GAP43, GJA1, GNG3, HSPB8, INA, KIFAP3, MEF2C, MICU1, MLLT11, MRPL15, NDRG4, NDUFA9, NEFL, NRN1, NRXN3, OPA1, PALLD, PLSCR4, PNMA8A, PORCN, PSMD8, REEP1, RIT2, RPH3A, SLC25A4, SLC9A6, SLIRP, TAGLN3, TGFBR3, UCHL1, ZHX3
Column: pi-2025-0101-Supplementary-Material.pdf-0-Alzdata

Genes (48): AGK, ANO3, ANP32B, APLNR, ATP5F1C, BAZ1A, CACNG3, CD200, CDC42EP4, COPS3, COQ3, COX5B, CPM, CTDSP2, CXCR4, ERBIN, FAM216A, FHL2, FIG4, GABRD, GAD1, GFAP, GHITM, GOT1, HPS5, ITPKB, MTX2, NSG2, PDHB, PEX11B, POLR2K, PPIH, PPM1E, PPME1, RALYL, RESF1, SEH1L, SNX10, SRD5A1, STAU2, SV2B, SYP, TBL1X, TNS3, UBE2N, VCAN, YWHAZ, ZNRD2
Column: pi-2025-0101-Supplementary-Material.pdf-1-POLB

Genes (49): ABLIM1, ACLY, ADD3, AK5, ANKRD39, AP2M1, ATP6V1E1, BCAR3, BMERB1, C1orf87, CAPN2, CITED1, CPLX1, EFHD1, ENO2, EPCIP, FGF12, GABARAPL1, GSS, HABP4, IMP4, IQGAP1, LSM4, MAP3K5, MECR, MXI1, NARS1, NDUFB5, NUDT2, OLA1, PCYOX1L, PSMB3, PTPRN2, PTPRR, RIN2, RNMT, RPP40, SASH1, SERPINI1, SEZ6L2, SGPL1, SNAP91, SPEN, SRM, ST8SIA5, SYT4, THY1, VEZF1, VPS33B
Column: pi-2025-0101-Supplementary-Material.pdf-2-GRAMD3

Genes (49): CHRNB2, CHRNB4, CHST3, CLCNKB, CLPTM1, CLU, CNTF, COG2, COL11A1, COL25A1, COMT, COX10, COX15, CPE, CR1, CRH, CRHBP, CRP, CSF1, CSK, CSN1S1, CST3, CTSD, CTSG, CTSS, CXCL1, CXCL10, CXCL12, CYP17A1, CYP19A1, CYP1A1, CYP2C19, CYP2C8, CYP2D6, CYP39A1, CYP46A1, CYP4F3, DAPK1, DBH, DHCR24, DKK1, DLD, DLST, DNAJC12, DNM2, DNMBP, DOP1B, DPYS, WHRN
Column: pi-2025-0101-Supplementary-Material.pdf-3-CHRNA7

Genes (49): APC, APC2, APEH, APEX1, APEX2, APH1A, APH1B, APLNR, APLP2, APOBEC1, APOC1, APOC4, APOE, APOL2, APP, APTX, AQP1, AQP6, ARAF, ARAP1, ARAP2, ARCN1, ARF1, ARF3, ARF4, ARF5, ARFGAP1, ARFGAP2, ARFGEF2, ARG2, ARHGAP1, ARHGAP17, ARHGAP26, ARHGAP6, ARHGEF10, ARHGEF15, ARHGEF16, ARHGEF18, ARHGEF3, ARHGEF4, ARHGEF9, ARID1A, ARID4A, ARIH2, ARL1, ARL4C, ARMC8, ARMCX1, ARNT2
Column: pi-2025-0101-Supplementary-Material.pdf-3-APBB1

Genes (49): ACKR3, ACOT7, ACTR1A, AMPH, ANGPT1, ARHGEF40, ATP1A1, ATP6V0B, BOC, CAPS, CCK, CPT1C, EEF1A2, EHD3, ELAVL4, ELOVL4, ENTPD2, GABBR2, GLIS3, GOLIM4, GPI, GPR158, HARS1, LPAR4, MAP7D2, MDH2, NAP1L5, NCALD, NDUFAB1, NMNAT2, NTPCR, PACSIN1, PIN1, RAP1GDS1, RBFOX1, RTN3, SBF2, SCG5, SH3GL2, SLC27A4, SNCB, STMN2, STXBP1, SYT13, TRUB2, TSPAN7, TTC1, TUBA1B, WWTR1
Column: pi-2025-0101-Supplementary-Material.pdf-3-TERF2IP

Genes (47): BDNF, BECN1, BIN1, BIRC3, BLM, BLMH, BLVRA, BMAL1, BMI1, BMP6, BPTF, BRAT1, BRCA1, BRD4, BRIP1, BSG, BZW2, C1QB, C1R, C1S, C2, C20orf203, C3, C4A, C4B, C5AR1, C5AR2, C9orf72, CACNA1A, CACNA1C, CACNA1G, CACUL1, CALCR, CALHM1, CALM1, CALML5, CALR, CAMK2A, CAMK4, CAMKK2, CAMP, CAND1, CAP2, CAPN1, CAPN2, CARD8, CARTPT
Column: pi-2025-0101-Supplementary-Material.pdf-3-BDKRB2

Genes (49): KAT6B, LDLR, LRAT, LRP1, LRP8, LRPAP1, LRRTM3, LSS, MAPK8IP1, MEF2A, MICB, MIF, MME, MPO, MT-CO3, NCAM2, NCAPD2, NCSTN, NDUFA3, NDUFA8, NDUFB8, NDUFS7, NFKBIA, NOS1, NOS3, NOTCH4, NPC2, NQO1, NRG1, NTRK2, OAT, PARP1, PCDH11X, PICALM, PIK3R1, PLAU, PLCG1, PLG, PNMT, PON3, PPARGC1A, PPP1CC, PPP2R1A, PPP3CB, PRKAA1, PRUNE2, PSENEN, PSMB7, RXRA
Column: pi-2025-0101-Supplementary-Material.pdf-3-IRS1

Genes (48): A2ML1, AP2S1, ATCAY, ATP6V1B2, ATXN10, BTBD10, COPS7A, COXFA4, CP, DNAJC6, DTNA, FBXW7, GALNT15, GNG12, HK1, KCNAB2, LDLRAD3, MAPRE3, MARK1, MOAP1, MRPS22, MYG1, NAP1L2, NAP1L3, NAPA, NECAP1, NETO1, NSG1, OLFM1, PDHA1, PMPCA, PNISR, POGLUT3, PRELP, PRR3, RAP2A, RNF175, SDR16C5, SLC12A5, SLC17A7, SLC25A11, SNAP25, SORBS1, SSPN, SULT4A1, TCF7L1, VSNL1, WDR49
Column: pi-2025-0101-Supplementary-Material.pdf-4-MKKS

Genes (49): ABHD4, AGAP2, ARHGEF9, ARPC5L, ASNS, ATP8A2, ATRNL1, BEND5, BEX1, CADPS, CD44, CHN1, CHRM1, CISD1, COX4I1, COX7B, DYNC1I1, HAGH, ID4, KAT6A, KPNA6, LAMP5, LDB2, LRRC47, LRRC49, LTBP1, MPP1, MRPL4, NEFH, NEFM, OLFM3, OPCML, PAX6, PFDN2, PGAP4, PHEX, PTDSS1, RAB11A, RCAN2, RWDD2A, SLC4A1AP, SMAP2, SOX9, SPINT2, SV2A, SYT3, TBCB, TUBA4A, UBL7
Column: pi-2025-0101-Supplementary-Material.pdf-5-SYNC

Genes (49): CXCL8, HSD11B2, HSPA1A, HSPA1B, HSPA1L, HSPA5, HSPG2, HTR2A, HTR2C, HTR6, ICAM1, IDE, IFFO1, IFNG, IFT74, IGF1, IGF1R, IL10, IL18, IL1A, IL1B, IL1RN, IL33, IL4, IL6, INPPL1, INS, INSR, IREB2, IRF6, IRS1, KCNJ11, KCNJ6, KCNMA1, KIF11, KIF18B, KLC1, KLF5, KLK1, LAMB1, LCK, LDLR, LHB, LHCGR, LIPA, LIPC, LIPE, LIPF, LMNA
Column: pi-2025-0101-Supplementary-Material.pdf-6-HSD11B1

Genes (49): BBLN, BCAM, BCAN, BCAP29, BCAS2, BCAT2, BCL11A, BCL11B, BCL2, BCL6, BCL7B, BECN1, BECN2, BEST1, BET1, BEX1, BEX3, BFAR, BGLAP, BGN, BHLHE40, BHMT2, BID, BIN1, BIN3, BIRC2, BLZF1, BMP10, BMP2K, BMPR1A, BNIP3, BNIP3L, BRAF, BRAP, BRCA1, BRD1, BRD2, BRD3, BRD4, BRINP1, BRPF1, BRS3, BRSK1, BRSK2, BSCL2, BSG, BSN, BTG2, BTG3
Column: pi-2025-0101-Supplementary-Material.pdf-6-BAZ2B

Genes (49): ALAS1, ATL1, ATP5PB, ATP6V0D1, B4GALT6, BDNF, BNIP3, C1orf216, CALCOCO2, CALN1, CAPRIN2, COLEC12, CRB2, DDR2, DNALI1, EDF1, ENTPD6, FSTL1, GOT2, HMOX2, IFNLR1, IL16, JPT1, KIFBP, LAGE3, LY6E, MATN2, MSX1, NRGN, OSBPL11, P4HTM, PCSK2, PFDN1, PGK1, PHYHD1, PSMC4, PSMD1, PXDC1, RFX4, RUSF1, SCG3, SCN2B, STAG1, STEAP2, SYN1, TM2D3, TNFRSF21, TOMM70, YAP1
Column: pi-2025-0101-Supplementary-Material.pdf-6-CHGA

Genes (49): CLMN, CLN5, CLOCK, CLSTN1, CLU, CLVS1, CMAS, CNR1, CNR2, CNTN2, CNTN4, CNTNAP2, COASY, COBL, COL18A1, COL25A1, COMT, COPS5, CORT, COX10, COX15, COX4I1, COX7C, CP, CPE, CPLX1, CPLX2, CPOX, CR1, CRADD, CREB1, CREBBP, CRH, CRHR1, CRP, CRYAB, CSF1, CSF1R, CSF2, CSF3, CSMD1, CSNK1A1, CSNK1D, CSNK1E, CST3, CTH, CTNNA2, CTNNA3, CTNNB1
Column: pi-2025-0101-Supplementary-Material.pdf-6-CKB

Genes (49): AEBP1, APBA2, ATP5F1D, ATP5MG, CAMK2A, CAPN2, CDK7, CHGA, CHN1, COX4I1, CYCS, DLG2, DNAJC6, DNM1L, EIF2S1, ELAVL4, ELMO1, ENO2, MET, MGST3, MTOR, MUTYH, NDUFA5, NPEPPS, NPTN, PAK2, PCSK5, PER2, PLCB1, PLD2, PPP3CA, PRKCB, PTK2B, QPCT, REST, RYR3, SLC1A1, SLC2A1, SNRNP70, SNX3, SPON1, ST18, STUB1, SYNJ1, TBK1, TMED10, TNC, TSPO, WASF1
Column: pi-2025-0101-Supplementary-Material.pdf-6-MARK4

Genes (49): CTSB, CTSD, CTSE, CTSL, CTSS, CUBN, CX3CR1, CXCL10, CXCL16, CXCL8, CXCL9, CXCR2, CYB561, CYBB, CYCS, CYLD, CYP17A1, CYP19A1, CYP2D6, CYP2J2, CYP3A4, CYP46A1, CYP7B1, CYTH1, DAB1, DAOA, DAPK1, DBH, DBI, DBN1, DCD, DCHS2, DCUN1D5, DDIT4, DDX39B, DEF8, DEFB1, DEK, DEPTOR, DERL1, DHCR24, DIAPH1, DIO2, DIP2C, DISC1, DKK1, DKK3, DLG1, DLG2
Column: pi-2025-0101-Supplementary-Material.pdf-7-CTNND2

Genes (49): FABP3, GAD1, GAD2, GAP43, GFAP, GJA1, GRIN2A, GSTA4, GUCY1B1, HDAC1, HSPA2, HSPB8, HTRA2, IL6R, ITPKB, KLF2, LDOC1, MACF1, MAP2, MAP2K1, MAP3K5, MAPK10, MAPK9, MEF2C, MGAT3, MRPL15, MZF1, NAE1, NAV2, NDUFB3, NDUFS3, NEFL, NEFM, NEUROD6, NFKB1, NRGN, NRN1, OPA1, PAWR, PCMT1, PDGFRB, PEBP1, PILRA, PINK1, PLOD1, PPP3R1, PSMA1, QKI, RAF1
Column: pi-2025-0101-Supplementary-Material.pdf-7-EP300

Genes (38): KAT6B, MT-ND2, MT-ND3, MT-ND4, MT-ND4L, MT-ND5, MT-ND6, MTFP1, MTR, MYH13, MYH8, NAT1, NAT2, NCAM2, NCAPD2, NCOA2, NCSTN, NDST2, NDUFA3, NDUFA6, NDUFA8, NDUFB7, NDUFB8, NDUFS1, NDUFS4, NDUFS7, NEDD9, NEURL1, NEUROD1, NEUROG3, NFKBIA, NGB, NGF, NGFR, NOS1, NOS2, NOS3, NOTCH4
Column: pi-2025-0101-Supplementary-Material.pdf-8-MT-ND1

Genes (49): CAPN2, CAPN3, CAPNS1, CAPNS2, CARM1, CASC3, CASD1, CASK, CASKIN2, CASP3, CASP4, CASP6, CASP7, CASP8, CASP8AP2, CASP9, CAST, CAVIN1, CBFA2T3, CBFB, CBLB, CCDC22, CCDC59, CCDC6, CCDC69, CCDC9, CCDC92, CCHCR1, CCK, CCL15, CCL18, CCL5, CCL7, CCN3, CCNA1, CCND2, CCND3, CCNG2, CCNH, CCNI, CCNL1, CCPG1, CCR10, CCT2, CCT3, CCT4, CCT5, CCZ1, CD163
Column: pi-2025-0101-Supplementary-Material.pdf-8-CAPN15

Genes (49): ACTL6B, ANXA6, ARF3, ASIC2, ATP6V1F, CACFD1, CACNA2D3, CAPNS1, CASP6, COPS6, COX8A, DCLK1, DNAJC5, DNM1L, DPP6, EMP3, FAIM2, FAR2, GABRA4, GLO1, GLRB, IDH3B, KCNK1, KIF3C, MAGED1, MAP3K20, MARCHF3, MLF2, MRPS23, MTCH2, NUDT11, OGFRL1, PFKM, PI4KA, PLCE1, PPP1R3D, PPP2CA, PSMA1, PTPRO, SAMM50, SELENOP, STON2, SUPT4H1, SYBU, TJP2, TRMT10C, TSR2, UTP4, ZCCHC17
Column: pi-2025-0101-Supplementary-Material.pdf-8-CNOT6

Genes (49): DLGAP1, DLST, DMXL1, DNAH11, DNAJC5, DNAJC6, DNM1, DNM1L, DNM2, DNMBP, DNMT1, DNMT3A, DNMT3B, DOCK2, DOK2, DPYSL2, DRD1, DRD2, DRD3, DRD4, DRD5, DROSHA, DTNB, DUSP22, DUSP26, DYNC1H1, DYRK1A, ECE1, ECE2, ECHDC3, EDN1, EDNRB, EEF1A1, EEF1A2, EEF2, EEF2K, EFNA5, EFR3A, EGF, EGFR, EGR1, EIF2AK2, EIF2AK3, EIF2AK4, EIF2S1, ELAVL4, ELK1, ELMO1, ELOVL2
Column: pi-2025-0101-Supplementary-Material.pdf-8-DLG4

Genes (49): A1CF, ABCC8, ABCG4, ACAD8, ACAT2, ACTA2, ADCYAP1R1, ADORA2A, ADORA2B, ADRA1A, ADRB1, AGT, AKT2, ALOX5, APBB2, APOA1, APOA4, APOB, APOBEC1, APOC3, NAXE, SCG3, SERPINI1, SIRT2, SLC25A11, SLC25A4, SNAP25, SNX4, SP1, SPARC, SPHK1, STK11, STMN2, SV2A, SYT1, TFEB, TM2D1, TM2D3, TSPAN13, TUFM, TXN, TXNIP, UQCRC1, VAMP1, VCAM1, VDAC1, VSNL1, XBP1, ZFHX3
Column: pi-2025-0101-Supplementary-Material.pdf-8-RELA

Genes (48): NPC2, NPY, NQO1, NR1H2, NR3C1, NRG1, NTRK1, NTRK2, NUDT1, NUMB, OAT, OGG1, OLIG2, OLR1, OPTN, OTC, PARP1, PAX4, PCDH11X, PCGF5, PCK1, PCK2, PCSK9, PDCD11, PDE3B, PFKM, PGAM1, PGBD1, PHKG2, PICALM, PIK3R1, PIN1, PITRM1, PLA2G1B, PLAT, PLAU, PLCE1, PLCG1, PLG, PMVK, PNLIPRP1, PNMT, POMT1, POMT2, PON1, PON2, PON3, SIGMAR1
Column: pi-2025-0101-Supplementary-Material.pdf-9-NPC1

Genes (49): CD1D, CD200, CD22, CD248, CD2BP2, CD37, CD44, CD58, CD59, CD84, CD86, CDC14A, CDC16, CDC25B, CDC27, CDC34, CDC40, CDC42, CDC42EP4, CDC5L, CDC6, CDH10, CDH11, CDH18, CDH4, CDH8, CDIP1, CDIPT, CDK10, CDK11B, CDK12, CDK13, CDK14, CDK16, CDK17, CDK2, CDK2AP1, CDK5, CDK5R1, CDK7, CDKN1C, CDKN2C, CDKN2D, CDO1, CDR2L, CDS2, CEBPA, CENPB, CEP350
Column: pi-2025-0101-Supplementary-Material.pdf-9-CD164

Genes (49): ACAP2, ACP2, APBA2, ARL6IP1, BBX, BDH2, CD109, CDK5, CNTRL, CSRP1, DNM1, DOCK3, DOK1, DRG1, EP300, EPB41L3, EPDR1, FOXRED1, GABRA1, GET3, IGSF21, ITPR2, KLHL21, LAMTOR3, LDHA, LIFR, MAK16, NARF, NEDD1, NKIRAS1, ORAI3, PARP14, PLAAT1, PMP2, POLR3C, PSMG1, RAB27A, RAB6B, RBP4, RGS7, SERINC3, SLC60A1, STX1A, SYN2, TFPT, TMEM47, TSPAN6, WARS1, WDR54
Column: pi-2025-0101-Supplementary-Material.pdf-9-PIM1

Genes (49): ANKRD46, ARFIP2, ARHGEF10, ARL6, ARL8B, BRF2, CCDC92, CCKBR, CDK7, CEP15, CHAF1B, CHCHD6, CHD1, CNTNAP1, COL21A1, DCTPP1, DEK, DHRS11, DPY30, EIF4H, ELF1, FOXO1, GAS2L1, KCNAB1, KCNF1, KRCC1, LATS2, LRPAP1, MDH1, MID1IP1, MRPL9, NECAB1, NFKBIA, NT5C3B, PARP9, PRKX, RAB15, SCRIB, SLC16A14, SLC41A3, SNCG, SPRYD7, STEAP3, TOB2, UBE2T, VIPR1, ZBTB20, ZCCHC24, ZNF385B
Column: pi-2025-0101-Supplementary-Material.pdf-10-CDC37

Genes (48): FMR1, FNDC5, FOLH1, FOS, FOXA1, FOXA2, FOXO3, FPR2, FRK, FRMD4A, FRMD6, FSHR, FTMT, FUS, FXYD6, FYN, G6PD, GAB2, GABRA5, GABRG3, GAD1, GAD2, GAL, GAP43, GAPDH, GAPDHS, GAS6, GATA3, GC, GCG, GDF15, GFAP, GFRA2, GGA1, GGA3, GGT1, GH1, GHRL, GJA1, GLB1, GLI1, GLIS3, GLRX, GLS2, GLUD1, GLUL, GMFB, GNAS
Column: pi-2025-0101-Supplementary-Material.pdf-10-FMNL2

Genes (49): AGPAT1, ARL5B, DAPK1, DBH, DLST, DNMBP, DOP1B, DPYS, DRD3, DRD4, ECHS1, EFNA5, ENPP1, ERCC2, ESR1, ESR2, FCER1G, FDPS, FLOT1, FTSJ3, GAL, GAPDHS, GBP2, GC, GCK, GMEB2, GNA11, GNB3, GRB14, GRB2, GRIN3A, GSTM4, GSTO2, GSTP1, GSTT1, HHEX, HIF1A, HSPG2, HTR2C, HTR6, IFT74, IGF1R, IL10, IL1RN, IL33, IREB2, KCNJ11, MINDY1, WHRN
Column: pi-2025-0101-Supplementary-Material.pdf-10-CYP39A1

Genes (49): ADIPOR2, AP3S1, APOO, BABAM2, CDK2AP1, CDKN2D, CSRNP2, DAAM2, DDX10, FAM107A, FANCE, FBXL2, FNBP1, GLTP, GNB5, HSPA2, ICA1, ID3, IFI16, KCTD13, LANCL2, LDLRAP1, LRRC1, MAP4K4, MTUS1, NDUFA7, NEUROD6, NIT2, PAK1, PAM, PCSK1, PDGFRB, PFN2, PLXNB1, PRMT8, PTTG1IP, SLA, SLC35B1, SNCA, SPAG9, STAT4, SUB1, SYT5, TARBP1, TMEM59L, TNFRSF1A, TUSC2, UQCRC2, ZC3H11A
Column: pi-2025-0101-Supplementary-Material.pdf-11-NEO1

Genes (49): HNF1B, TBP, TCF7L2, TCN1, TCN2, TET1, TF, TFAM, TFCP2, TGFB1, TGM4, THRA, TIMP1, TLL2, TLR4, TM4SF5, TMC5, TMED8, TMEM63C, TNF, TNFRSF14, TNFRSF1A, TNFRSF1B, TNFRSF4, TNFRSF8, TNK1, TNMD, TOMM40, TP53, TP73, TPH1, TRAF2, TRAK2, TREM2, TRPC4AP, TSPAN15, TTR, TUBB, UBD, UBE2D1, UBE2I, UBQLN1, UCHL1, UCP2, USF1, USF2, VCL, VCP, VDR
Column: pi-2025-0101-Supplementary-Material.pdf-12-TARDBP

Genes (49): COX8A, COX8C, CPM, CPNE3, CPNE6, CPQ, CPSF1, CPSF6, CPT1B, CPT2, CR1, CRADD, CREB3, CREBBP, CRH, CRHBP, CRIM1, CRKL, CRLF1, CRMP1, CRNKL1, CRYBG1, CRYM, CRYZ, CS, CSDE1, CSE1L, CSF1, CSF3, CSK, CSNK1A1, CSNK1A1L, CSNK1E, CSNK1G3, CSNK2A1, CSNK2A2, CSNK2A3, CSNK2B, CSPG5, CSRP2, CTAGE1, CTBP1, CTBP2, CTBS, CTDSP1, CTDSP2, CTDSPL, CTNNA1, CTNNA2
Column: pi-2025-0101-Supplementary-Material.pdf-12-COX7C

Genes (49): AP3M2, B4GALT7, CHD4, CNNM3, COPS8, CRMP1, DYNLT3, EIF2AK1, EIF2S1, FARSA, FBXL14, FYN, GLRX5, GNA13, GRPEL1, GSTA4, HPCA, IARS1, IDH3G, IFIT2, KATNB1, LCMT1, ME3, MED13L, MSN, NAV2, NDUFV1, NECAB3, NFKB1, NRSN2, PELI1, PFDN4, PITPNA, PPP1R7, PREP, PRKCG, RAB31, RAB3A, REV3L, RPS6, RTN1, SPATA7, STAG2, SUCLA2, TJAP1, TOMM22, TSC22D4, VPS39, WNT10B
Column: pi-2025-0101-Supplementary-Material.pdf-12-SMARCC1

Genes (48): AMIGO1, ANTXR2, ARF5, ARL6IP6, BARX2, BASP1, BHMT2, BRI3, BSN, CCDC81, CFAP126, CYRIA, DHCR24, DLG2, ECM2, ELN, ERC2, ESF1, FAM162A, FBXL3, GDPD2, HDGF, HMGCR, KLHL6, MAFB, MTMR4, NDUFS3, NPTX1, NRIP3, OGDHL, PLEKHA7, PPFIA4, PRPF38B, RAB9B, RARRES2, SLC25A12, SPOCK1, SRGAP1, SUCLG1, SVOP, SYNM, SYT1, TAF15, TGFB1I1, TMEM141, TMEM150A, VAMP1, WFDC1
Column: pi-2025-0101-Supplementary-Material.pdf-13-BCAT1

Genes (49): HTR4, HTR6, HTR7, HTRA1, HTRA2, HTT, IAPP, ICAM1, IDE, IFITM3, IFNG, IFNL1, IFNL3, IGF1, IGF2, IGF2BP2, IGFBP2, IGFBP3, IGH, IKBKB, IKZF1, IL10, IL12A, IL12B, IL17A, IL18, IL1A, IL1B, IL1R2, IL1RAP, IL1RN, IL21, IL23A, IL3, IL32, IL33, IL3RA, IL6, IL6R, IL6ST, IL7, INPP5D, INPP5F, INS, INSC, INSR, IP6K3, IREB2, IRF7
Column: pi-2025-0101-Supplementary-Material.pdf-13-HTR2C

Genes (49): AASDHPPT, ABCC10, ABCC4, ABHD14A, ABHD6, ACOT13, ACOT2, ACP1, ACSL1, ACTB, ACTL6A, ACTN1, ACTR1B, ACTR2, ACTR3B, ACYP2, ADCY9, ADGRA3, ADGRL2, ADGRL3, ADI1, ADIRF, ADK, ADRM1, AGO2, AHNAK, AHSA1, ALOX5AP, CELF2, CTNNA3, EPHA1, MS4A4A, MS4A4E, MS4A6A, NXPH1, STH, TP73, TPH1, TRPC4AP, TTR, UBE2D1, USF1, USF2, VDR, VPS35, WRN, XRCC1, ZNF202, ZNF292
Column: pi-2025-0101-Supplementary-Material.pdf-13-TOMM40

Genes (48): DDN, DDOST, DDR1, DDR2, DDT, DDX1, DDX18, DDX21, DDX27, DDX39A, DDX42, DDX47, DDX5, DDX6, DEAF1, DEFA4, DEFB4A, DEGS1, DENND2B, DENND4A, DESI2, DGCR6, DGKB, DGKG, DGUOK, DHCR24, DHCR7, DHFR, DHODH, DHRS9, DIAPH2, DICER1, DIMT1, DIO2, DIP2A, DIPK1A, DIRAS2, DIRAS3, DKK1, DKK2, DKK4, DLAT, DLD, DLG1, DLG2, DLG5, DLGAP1, DLGAP2
Column: pi-2025-0101-Supplementary-Material.pdf-14-DDIT3

Genes (49): ARHGDIG, ARID2, ATP5MK, ATP6AP1, BEX5, COPZ2, COX6A1, COX7A1, CRTAP, DAAM1, DDX1, EEIG2, ELOVL6, ENC1, EXPH5, EXTL2, FAM111A, FAM181A, GALM, GPRASP1, GSKIP, IQSEC1, KIF3A, KMT2E, KRT222, MRPS7, NFATC4, NISCH, PFKFB3, PHKG1, PLK2, PRRX1, PSMC3, QRICH1, ROGDI, SCUBE3, SLC25A44, SMARCA4, SOAT1, TMEM178A, TMT1A, TPI1, UBE2M, VAPB, YWHAG, ZDHHC16, ZNF365, ZNF385D, ZNF621
Column: pi-2025-0101-Supplementary-Material.pdf-14-PLTP

Genes (49): DMC1, DMD, DMPK, DMTN, DMWD, DMXL2, DNAJA1, DNAJB2, DNAJB9, DNAJC12, DNAJC4, DNAJC6, DNAJC8, DNM1L, DOCK3, DONSON, DPF3, DPH1, DPH5, DPYSL3, DRAP1, DRD2, DSC2, DSC3, DSE, DSP, DST, DTNA, DUSP22, DUSP5, DUSP6, DUSP9, DUT, DVL1, DVL2, DVL3, DYNC1H1, DYNC1I1, DYNC1I2, DYNC1LI1, DYNC2LI1, DYNLL1, DYNLRB1, DYNLT1, DYNLT3, DYRK1A, DZIP1, EBP, ECE1
Column: pi-2025-0101-Supplementary-Material.pdf-15-DLX4

Genes (48): ACTB, ACTMAP, AP1M1, ARRDC4, ATP5IF1, ATP6V0A1, BABAM1, BEX4, BLCAP, BMP2K, CCDC184, CFAP300, DLEC1, ELAVL2, ELMO1, FGF9, GLT1D1, HOOK1, HPCAL4, HVCN1, IP6K1, IQCK, KIAA1549L, LCN12, MAGEE1, MAOB, MAP2K4, MAP3K9, MYO5C, NEK1, NIPA1, NXPH1, PABPC3, PHF3, PHYHIP, PPP3CB, S100A6, SLC25A29, SMAD9, SNX31, TANGO2, TBC1D2B, TRIM4, TTC28, VASN, WDR90, WIPF3, ZFP36L1
Column: pi-2025-0101-Supplementary-Material.pdf-15-SHC3

Genes (49): ECI1, ECM2, ECT2, EDAR, EDF1, EDN3, EDNRA, EEF1A1, EEF1D, EEF1E1, EEF1G, EFEMP1, EFEMP2, EFNA1, EFNA3, EFNB2, EFS, EGF, EGFR, EGLN2, EHD1, EID1, EIF1B, EIF2AK1, EIF2AK2, EIF2AK3, EIF2B1, EIF2B3, EIF2B5, EIF2S1, EIF2S3, EIF3B, EIF3D, EIF3K, EIF4B, EIF5, EIF5B, EIF6, ELAC1, ELAVL4, ELF2, ELF3, ELF4, ELK1, ELMO1, ELMO2, ELN, ELOVL2, ELOVL4
Column: pi-2025-0101-Supplementary-Material.pdf-16-ECH1

Genes (48): CCT4, CCT5, CD163, CD248, CD58, CD84, CDC14A, CDC27, CDC34, CDC40, CDH10, CDH8, CDIP1, CDIPT, CDK10, CDKN1C, CENPB, CEP350, CFLAR, CGGBP1, CHL1, CHP1, CLASRP, CLDN5, CLEC2D, CLIC1, CLIP2, CLTC, CMTM6, CNOT2, CNOT7, CNPY3, COL1A2, COL4A5, COL5A2, COL6A2, COPS4, COTL1, COX11, COX5A, COX6B2, COX7A2, COX7A2L, CPSF1, CRLF1, CRNKL1, CSE1L, CSNK1G3
Column: pi-2025-0101-Supplementary-Material.pdf-16-CCNA1

Genes (49): ELSPBP1, EMID1, EML2, EMP1, ENAH, ENC1, ENGASE, ENO2, ENOPH1, ENOSF1, ENSA, ENTPD1, ENTPD3, ENTR1, ENTREP1, ENY2, EP300, EP400, EPCAM, EPHA4, EPHA7, EPHB2, EPOR, EPRS1, EPS15, EPS8, ERAL1, ERAP1, ERBB4, ERBIN, ERCC6, ERF, ERGIC2, ERLIN2, ERN1, ERP44, ESD, ESS2, ETFA, ETS2, ETV7, EVI2A, EVI2B, EWSR1, EXOC1, EXOSC2, EXOSC8, EXPH5, EZR
Column: pi-2025-0101-Supplementary-Material.pdf-17-ELOVL6

Genes (49): AFF1, ARMCX2, ATP5F1D, ATP5PF, BRSK2, CABYR, CALD1, CCDC170, CCL5, CFAP107, COX6C, FADS2, GOLGA4, GRM8, HENMT1, HIVEP2, HLF, IDH3A, IGFLR1, IL17D, JAKMIP1, KPTN, LRRTM2, MAPK9, MRAP2, NKTR, NRXN1, PCDHB4, PJA2, PLEKHA5, PPIP5K1, PPP2R1A, RALBP1, REEP5, SGIP1, SLC25A14, SLC25A3, SMIM43, SPX, TCF7L2, TEX261, TOMM20, TRAPPC12, TUBB, UBE2S, UPRT, VPS26B, ZFAND2A, ZNF37A
Column: pi-2025-0101-Supplementary-Material.pdf-17-TRIM56

Genes (49): CTBP1, CTBS, CTNS, CTPS2, CTSH, CUL1, CUTA, CXXC1, CYC1, CYP26B1, DCAF6, DCN, DCP1A, DCTN1, DCTN2, DDN, DDT, DDX39A, DENND2B, DGKG, DGUOK, DHCR7, DICER1, DIPK1A, DLAT, DMPK, DMTN, DMXL2, DNAJA1, DNAJC8, DPF3, DRAP1, DVL2, DYNC1LI1, DYNLL1, DYNLRB1, DYNLT1, ECH1, EDAR, EEF1D, EFEMP2, EFS, EHD1, EIF2B1, EIF2B3, EIF3K, EIF5, EIF5B, EIF6
Column: pi-2025-0101-Supplementary-Material.pdf-17-CSNK2A2

Genes (47): F8, F8A1, FA2H, FABP3, FABP7, FADD, FADS1, FADS2, FADS3, FAHD2A, FAIM2, FAM107A, FAM162A, FAM193A, FAM216A, FAM32A, FAM3A, FAM50A, FANCE, FARS2, FAS, FAXDC2, FBLN1, FBN1, FBN2, FBXL2, FBXL5, FBXL7, FBXO11, FBXO2, FBXO21, FBXO3, FBXO9, FBXW4, FBXW7, FCER1G, FCGR1A, FDFT1, FDPS, FECH, FERMT2, FEZ1, FEZ2, FGF1, FGF13, FGFR1, FGFR3
Column: pi-2025-0101-Supplementary-Material.pdf-18-F2R

Genes (49): ADAMTSL3, ALG9, ANTXR1, ANXA2, ARHGEF26, CD40, CLIP3, CNOT10, CRB1, CTNNBIP1, FCGR2B, FMNL2, FOS, GABRB3, GDI1, GOLM1, GZMK, HSDL1, IGF1, KCNQ5, KLC1, MRPL16, MRPL35, NELL2, NIBAN2, NUDCD3, OFD1, PAK4, PGGHG, PODNL1, PSD3, RELCH, RGS17, RHBDL1, ROMO1, RUSC2, SH2D2A, SLAMF9, SRPK2, SYAP1, TMEM130, TMEM97, TRIL, TXNDC9, UQCR10, UTP11, ZBTB47, ZNF382, ZNF91
Column: pi-2025-0101-Supplementary-Material.pdf-18-ERICH3

Genes (48): FH, FHIT, FHL1, FIBP, FICD, FKBP1A, FKBP1B, FKBP3, FKBP4, FKBP8, FLII, FLNA, FLNC, FLOT2, FLRT2, FMO2, FN1, FNBP1, FOLH1, FOXG1, FOXJ2, FOXN3, FOXO1, FOXO3, FOXO4, FRAT1, FRAT2, FSD1, FSTL3, FTH1, FTL, FUCA1, FUT2, FXR1, FXYD6, FXYD7, FYCO1, FYN, FZD1, FZD10, FZD2, FZD3, FZD5, FZD6, FZD7, FZD8, FZD9, FZR1
Column: pi-2025-0101-Supplementary-Material.pdf-19-FGL1

Genes (49): ABHD6, AFF3, ANAPC5, ANK3, ARFGAP2, ART1, ATP6V0E2, CEND1, CEP112, COMMD1, CYCS, DAGLB, DENND2D, DTNB, EDC4, FAM181B, FAXC, FGF2, GAPT, GSTO1, HEY2, IRAK1, KCNA1, LRMDA, LRPPRC, LRRC8B, MINDY3, MRPL32, MUC1, MYT1L, NDUFB10, PCMTD2, PDE2A, POU3F2, PSMB4, PSMB7, RHBDD2, SACS, SLC14A1, SP100, SYNPR, TCEAL2, TCEAL8, TM7SF2, TMEM43, TRAPPC6B, TXNL4A, UBASH3B, UBQLN2
Column: pi-2025-0101-Supplementary-Material.pdf-19-ARHGDIA

Genes (48): NR4A1, NR4A2, NR4A3, NRBF2, NRG1, NRGN, NRIP1, NRN1, NRXN3, NTF3, NTRK1, NTRK2, NTS, NUCB1, NUDT1, NXN, OAS1, OCIAD1, OGDH, OGG1, OLR1, OMA1, OPA1, OPRD1, ORAI2, OSBPL6, OSBPL7, OXT, P2RX2, P2RX4, P2RX7, P2RY12, P2RY2, PADI4, PAK1, PAK2, PARP1, PARVB, PAWR, PAX2, PAX3, PCDH11X, PCDH11Y, PCK1, PCMT1, PCSK1N, PCSK5, PCSK9
Column: pi-2025-0101-Supplementary-Material.pdf-20-NR1H2

Genes (49): ITGB1BP1, ITM2A, ITPK1, ITPRID2, ITSN2, JMJD6, JUN, KAT2B, KCNJ15, KCNJ3, KCNMB4, KCNQ2, KIF1B, KIF2C, KIF3B, KITLG, KLC2, KLHL20, KMT2A, KPNA2, KPNA3, KRAS, L1CAM, LAMA2, LAMC1, LAMP1, LAMTOR2, LANCL1, LARGE1, LARP7, LAT2, LDLRAD4, LEF1, LGALS8, LILRA5, LITAF, LLGL2, LMNB1, LRP12, LRP4, LSM14A, LTBP3, LUC7L3, LYST, MAFF, MAN2A2, MAN2B1, MAP1A, MAP3K11
Column: pi-2025-0101-Supplementary-Material.pdf-20-ITGA7

Genes (49): GIMAP5, GIPC1, GJA1, GJB1, GLCE, GLI2, GLO1, GLOD4, GLRA3, GLRB, GLRX, GLS, GLT8D1, GLUD1, GLUL, GMEB2, GMFB, GMNN, GMPR, GMPR2, GMPS, GNA12, GNA14, GNAI3, GNAL, GNAO1, GNAQ, GNAS, GNAZ, GNB1, GNG12, GNG3, GOLGA1, GOLGA3, GOLGA4, GOLGA8A, GOLGB1, GOLIM4, GOLT1B, GORASP2, GOSR1, GOSR2, GOT1, GOT2, GPAA1, GPC4, GPC5, GPI, GPM6A
Column: pi-2025-0101-Supplementary-Material.pdf-21-GHITM

Genes (49): ANAPC16, APOL4, ARB2A, ARSK, BTBD3, CBLN2, CCT3, CFAP70, CHD5, COP1, CPNE4, CSTF1, CUL2, CX3CL1, DDAH2, DPYSL3, DSC2, EML3, ENTPD3, FUNDC1, GABBR1, GMPR, GNPNAT1, IL36R, INPP5F, LCLAT1, LGALSL, MAP1LC3A, NDFIP2, NELFCD, NEXN, NUAK1, PAIP2, PITHD1, PLXNB2, PPFIA2, PRKD2, QNG1, RTN4, SALL2, SLC15A3, SLC25A23, STOML2, TGIF2, TPPP, VPS28, XK, ZDHHC23, ZFPM2
Column: pi-2025-0101-Supplementary-Material.pdf-21-EMC7

Genes (48): GPR107, GPR162, GPR22, GPR4, GPR65, GPR83, GPRC5B, GPSM3, GPX3, GRB10, GRIA1, GRIA2, GRIA3, GRIN1, GRIN2A, GRIN2B, GRIN2C, GRIN2D, GRK5, GRK6, GRM6, GRPEL1, GSAP, GSK3A, GSK3B, GSPT2, GSTA4, GSTM3, GSTM4, GSTM5, GSTO1, GSTT2, GTF2A2, GTF2H1, GTF2H3, GTF2I, GTF3C1, GTF3C2, GTPBP1, GTPBP3, GTPBP6, GTPBP8, GTSE1, GUCY1B1, GUK1, GUSB, GYPB, H1-10
Column: pi-2025-0101-Supplementary-Material.pdf-22-GPM6B

Genes (48): NPAS2, NPAS3, NSDHL, NTRK3, NUCKS1, NUDC, NUFIP1, ORC3, OS9, PAK3, PAK6, PANK4, PANX1, PAPSS1, PC, PCLO, PCM1, PDHX, PDLIM2, PELP1, PENK, PEX1, PEX19, PEX7, PGLS, PGM3, PGRMC1, PIDD1, PIK3R4, PIP5K1A, PIP5K1B, PJA1, PLAGL2, PLCB3, PLCL2, PMPCB, POLH, POLR2B, PPA1, PPIG, PPM1B, PPM1F, PPP1R13L, PPP2R1B, PPP2R5D, PPP2R5E, PPP5C, PPT1
Column: pi-2025-0101-Supplementary-Material.pdf-22-NOLC1

Genes (49): H2AC18, H2AC7, H2AJ, H2AX, H2AZ2, H2BC21, H2BC5, H3-3A, H3-3B, H4C8, HADH, HADHA, HAO2, HAP1, HAPLN2, HBA1, HBB, HBEGF, HBP1, HCCS, HDAC1, HDAC4, HDAC6, HDAC7, HDGF, HDGFL3, HELZ, HEPH, HERC1, HERC2, HERC5, HES1, HEXB, HEY1, HFE, HGF, HIGD1A, HINT1, HIP1R, HIPK2, HLA-B, HLA-DPA1, HLA-DRB4, HLA-E, HLA-G, HLCS, HLTF, HMBS, HMCES
Column: pi-2025-0101-Supplementary-Material.pdf-23-H1-2

Genes (49): ABL1, AKAP6, ARAP1, ARHGEF6, ARL4D, BANP, BCL6, CHCHD7, CRTC3, CYP27A1, DDIT4, DHDDS, DLC1, EXOSC9, GAD2, GPRC5B, HDAC1, HDAC4, INPP5D, KCNK12, KIF13B, KIF1C, KLF15, LAMP2, LRP10, MCM7, MEAF6, MINDY1, MKLN1, MT1H, MYBPC1, NKX2-2, PHGDH, PIEZO2, PLEKHO2, POLDIP3, PTMA, RBPJ, RFX2, RHOG, RNF130, SCG2, SERPINB6, SLCO3A1, SORCS3, TFEB, VASP, WWC3, ZBTB5
Column: pi-2025-0101-Supplementary-Material.pdf-23-DAZAP1

Paper: PMC12198892 (part 1 of 3)
